Paper: PMC13772456 (part 8 of 12)
Gene lists read by software from the paper's tables and supplementary files (Rummagene). Names were converted to human gene symbols, whatever the organism studied; row order is not kept.

Column: 12957_2026_4546_MOESM3_ESM.csv--Unnamed_115
Genes (70): ABI3, ACBD4, AKAP10, ARAP1, ATAD3A, ATP1A1, ATP6V1H, BICRAL, BRF2, C5orf63, CD300C, CHST15, CLASP1, CLCN5, CLDN15, DHRS9, EFCAB5, FDCSP, FERMT3, FHIT, FNIP2, FOSL2, GET3, GPHRB, GUCY1A2, H2AZ2, HAUS7, HLCS, HNRNPD, KCNJ15, KIF27, LGALSL, MBOAT1, MBTD1, MED28, MEF2C, MPLKIP, MYO19, NAGLU, NCBP2, NLN, PDIA3, PIP4P1, PJA1, PLCH2, PLEKHF2, PLN, POLR3A, PPDPF, PPP1R13L, PPRC1, PRSS51, PSMC1, PXYLP1, RAP1GAP2, SCARA3, SDHAF4, SLC51B, SMIM29, SRSF5, STAP1, TACO1, TMEM106C, TRMT112, TTC39C, UBA1, YES1, YTHDC1, ZFP69B, ZKSCAN2

Column: 12957_2026_4546_MOESM3_ESM.csv--Unnamed_116
Genes (71): ADAM23, ADK, AKR1C1, AMT, ARL6IP6, BMP8A, C1GALT1, CAB39L, CAPS2, CARF, CATSPERT, CCDC154, CCL24, CCRL2, CD28, COASY, CXCL13, DTNBP1, EEF1B2, ERMARD, FAM219B, FAM228B, GADD45B, GARIN5A, GHDC, GINS4, GNG2, GNG8, GNPDA1, GPT, HAPLN3, ITPKB, JMY, KRT19, LAMA3, LAPTM4B, LSM8, NFATC2IP, NIBAN3, NRDE2, NRIP2, NUDT19, ORC6, PER2, PLTP, PNPLA6, POLR3A, PYCARD, RELN, RHOBTB1, RNF125, RPL8, S100A1, SMARCAD1, SMARCD1, SNRNP48, SPINK2, SPON1, SPOUT1, SPTBN5, STARD10, STX6, STXBP4, TDRD7, TEX46, TMEM131L, UBE2K, UBL7, YIPF5, ZFYVE1, ZNF236

Column: 12957_2026_4546_MOESM3_ESM.csv--Unnamed_117
Genes (65): ABHD14A, ACP2, ACP6, ADK, AFDN, ARMH3, C1orf21, CCDC85B, CCZ1B, CD180, CHD7, CHST3, CHST6, COL21A1, DMAC2L, DMPK, DOCK2, DUT, F3, FFAR4, FZD9, GIMAP6, GNAQ, GSE1, GTF3C3, JPT1, LAMC2, LARP1, LMTK2, MAP3K14, MDM2, MED21, MRGPRX3, MXD1, NAA60, NOSTRIN, NR2C2, OGFOD2, PACRGL, PCLAF, PCYT1A, PDPK1, PKIB, POLR3E, PRKAR1A, PRRG1, PRSS27, REELD1, RLBP1, ROPN1, SAP25, SEMA4B, SKP1, SLC29A1, SLC31A1, SPTSSA, SSRP1, TRAPPC5, TYW5, UBA6, UBE2B, USP13, ZBTB46, ZMIZ1, ZNF407

Column: 12957_2026_4546_MOESM3_ESM.csv--Unnamed_118
Genes (66): ARMH3, ASAH2B, ASB14, B3GNT3, BRD7, C3AR1, CADM1, CCDC150, CCDC154, CD19, COX6B1, CPEB1, CSRNP2, DNASE1L2, ECE2, EXOSC7, FASLG, FPGT, FRMD6, GDPGP1, GEMIN5, GINS3, HOXA13, IDNK, ITPR1, LYRM9, MAN1A2, MAP2, MRFAP1L1, MYC, MYL9, NCOA1, NEK3, NSF, OSTM1, P2RY2, PELI3, PLCB2, POLR2J3, PRIM1, PRNP, PROS1, RAPGEF6, RCHY1, RNASE6, RPL36AL, RPS9, SCOC, SGMS1, SLC26A7, SMOC1, SPARC, SPATA20, ST3GAL5, STAG3, SWSAP1, SYK, TRAPPC6B, TSEN15, TULP3, UPK3B, VTI1A, ZCCHC2, ZFP41, ZNF3, ZNF652

Column: 12957_2026_4546_MOESM3_ESM.csv--Unnamed_119
Genes (64): ADPRM, ADRA2B, AUH, BAZ2A, C10orf67, CARD11, CD226, COL7A1, CTC1, D2HGDH, DHRS1, E4F1, EMC10, FAM107B, FGFBP3, FMNL2, FMNL3, HDX, HIBADH, HMGN3, HSD17B11, IKBKE, KCNG3, LMO4, MAP4K1, MICA, MICU1, MRFAP1, MRPL15, OTX1, PAX5, PCP4L1, PDE8B, PDGFA, PIERCE2, PIGH, PIK3R1, PMS2, PPP1CA, PRIMPOL, PTPN22, RBL2, ROBO3, SERINC5, SETD3, SHOX2, SIRT4, SKA2, SLC16A7, SLC35F5, SORCS1, SUMO2, SYT6, TEFM, TM4SF18, TMX1, TRIL, TSR3, TUBA1B, TUBGCP3, UBA52, VTI1A, ZFP62, ZRANB2

Column: 12957_2026_4546_MOESM3_ESM.csv--Unnamed_120
Genes (64): ALPK1, ASB3, ATP5MC2, BAZ2A, C21orf58, C5AR2, CCDC137, CCNE2, CCT5, CDC27, CEP128, CMKLR2, CRTAM, CTLA4, DDX25, DDX3Y, DENND10, DNAJC24, DNMBP, DTHD1, EFCAB13, ETFB, FCHSD2, FGR, FUCA1, GJA5, GUSB, HFM1, HOXA7, IFI27L2, LYSMD4, MAP2K1, MAP3K13, MAP3K5, MCTP1, MLANA, MMP2, MYOM1, NAALADL2, NACC2, NCCRP1, NEMP1, NFX1, NRL, PLS1, RGS9, RRAGB, RRM2B, SDHAF2, SLC35D1, SPATA25, SPCS3, SUN1, TMED10, TMEM42, TSSK4, TTLL4, UBE2J2, VPS36, WDR45B, WTIP, WWOX, ZCCHC8, ZNF253

Column: 12957_2026_4546_MOESM3_ESM.csv--Unnamed_121
Genes (63): AEN, ALG10B, ATP9B, C7, CARNS1, CDA, CPEB3, CSPG5, CTSO, DENND10, DHRS11, DNM1L, DNMT3A, ERP44, ESRRA, EZH2, F8, FAM229A, FCRL5, FCRLA, FDX2, FNDC4, GIMAP1, GNRH1, GTF2H5, HABP4, HLA-DRB1, IFT81, INAVA, KCNK13, KDELR2, KIAA1614, KLLN, L3MBTL1, LGALSL, LMLN, LSM3, NAAA, NAPRT, NCK1, NPIPB4, PAXIP1, PDE1B, PMF1-BGLAP, PPID, PSEN1, RAD51B, RBIS, REM2, RHOT2, SEC24C, SLC25A30, SMN1, SPNS3, SRP54, TMEM150C, TMEM223, TMEM88, TRIM38, UBD, UNK, ZMAT2, ZNF263

Column: 12957_2026_4546_MOESM3_ESM.csv--Unnamed_122
Genes (61): ACKR2, ADGRE1, ANGPT2, ANKRD26, AOPEP, ARHGEF39, ATP2B4, CCDC69, CDC14A, CHST13, COPS9, CPEB3, CTSE, CUL1, CYBRD1, CYCS, DENND11, DPP7, ECD, GLYR1, GNB5, GNPDA1, GPS1, GPSM3, GZMH, HLA-DQA1, IL18BP, KCNMB3, KDM5C, LLGL2, LRP12, MET, MSL3B, MSN, MTA2, NBEA, NBPF26, NHLRC3, NLRP6, NPPA, NSD2, PDCD1LG2, PER2, PLEKHA2, RCN1, RNF180, RPS23, SEPTIN11, SGTB, SLC25A16, SLC33A2, SPACDR, STRIP2, TINF2, TLR6, TMED8, VMP1, WDSUB1, WSB1, ZNF507, ZNF581

Column: 12957_2026_4546_MOESM3_ESM.csv--Unnamed_123
Genes (60): AASS, ADD3, AFG2A, AIF1L, ATP5PO, BLOC1S5, CCDC92, CIAO2B, CST7, DAAM1, DCLRE1B, ECD, ELFN1, EMID1, FLI1, FXR1, HESX1, IFRD1, IGSF22, IMPA2, ITGB8, JPH1, KCNAB3, KLRF1, LARP1, LIPM, LMF1, MAP1LC3C, MAU2, MINAR1, MXD1, NECAB2, NSMCE3, PAFAH1B1, PAXX, PBX3, PEX7, PLEKHS1, PLS3, POLR3GL, PRKG1, RPAIN, RPL41, SEPTIN1, SKP2, SMC1B, SRP19, SUCNR1, SUPT4H1, TCF19, THEM5, TMEM192, TMEM237, TRAPPC2, UACA, UBTD2, UQCRC2, ZNF334, ZNF517, ZNF700

Column: 12957_2026_4546_MOESM3_ESM.csv--Unnamed_124
Genes (57): ACAA2, AMOTL2, AP2A1, ARL6IP5, ATP6V1E2, ATXN7L3B, BARX2, BTG1, C20orf202, C3, CALD1, CAST, CCL3L1, CRK, DLG5, ECE2, FASTKD2, FBXL16, FMO4, G3BP1, GASK1A, GJB2, GNG5B, HCK, HERC3, IDO1, INTS5, IRF8, KIF24, KLF2, LCAT, LILRA6, MAP2, MAST3, MIS18A, PEG3, PKN1, RBM23, RINT1, RSRC1, RTN3, SAV1, SCART1, SMIM10L2B, SMIM20, SMYD3, TMA16, TMEM182, TMEM50B, TMEM67, TNRC6C, TRIB1, TSPAN10, ZFP3, ZNF106, ZNF410, ZNF674

Column: 12957_2026_4546_MOESM3_ESM.csv--Unnamed_125
Genes (53): ABHD3, APPL2, ATAD1, ATP5F1D, CCNH, CD5L, CDC42BPB, COL11A2, DHRS1, FGD2, FUNDC2, GALC, GIMAP8, GLS, GTF3C6, HNMT, HSCB, IFNG, IGF2BP2, IPPK, JAK3, KATNIP, KIF16B, MACROD1, MAP3K3, NR1D2, OTX1, PDLIM7, PI4K2B, RBM45, RETREG2, RFLNA, RGS19, SACK1H, SF3A2, SLC20A1, SLC25A12, SLC25A24, SMO, SNRPN, SYF2, TAP2, TBX2, TET3, THAP10, TMEM45B, TRABD2A, TUG1, TXNDC16, WASHC2C, ZKSCAN5, ZNF346, ZNF658

Column: 12957_2026_4546_MOESM3_ESM.csv--Unnamed_126
Genes (53): ACSF3, ARMCX1, ARSK, BBOF1, BBS2, CAMK2D, CCDC74A, CD24, CD37, CDCA4, CFAP298, CPSF1, CYTIP, DENND1B, DLG5, DYNLT4, EPB41L1, ERGIC1, FAM171B, FBXL8, FKBP14, FOXF1, GFM1, GIPR, GPR160, IFT27, ITGA9, ITPK1, IVNS1ABP, JOSD2, JUP, MARCHF8, MLST8, MTPAP, NAALADL2, NFKB2, NUBPL, POP1, PYCR3, RCL1, RNF144B, SCUBE3, SOX5, TBC1D8B, TOP2A, TRMT10A, TST, UBE2L6, UPF3B, VANGL1, WDR11, ZBED8, ZNF133

Column: 12957_2026_4546_MOESM3_ESM.csv--Unnamed_127
Genes (56): AAGAB, ADAMTSL5, ADCY5, AFAP1L1, ALG1L2, ARRDC2, ATAD1, BCL11B, CBX7, CLEC12A, COL1A1, DPH6, E2F5, EEF2, EIF2B4, EPB41L3, FRAS1, HACL2, HDAC8, HOXB6, LILRB3, LRATD1, LYRM4, MAP1LC3B, MAP4K3, MAP9, MIPEP, MRPS22, NPM1, PIK3IP1, PLEKHH2, PLSCR4, PRSS51, PTCH1, PTGES2, RNF41, RPS3, RPS5, RSAD1, SDCBP2, SELPLG, SIGLEC16, SPATA7, SUB1, TET2, TFAP2C, TMBIM4, TMEM242, TMEM243, TRIM22, TTC8, VSNL1, WDR91, YJEFN3, ZNF684, ZRANB1

Column: 12957_2026_4546_MOESM3_ESM.csv--Unnamed_128
Genes (56): ALDH18A1, ALDH3B2, ALG3, ARHGEF4, BEX5, CFL2, CTPS2, CXCR6, DERL1, DPF1, DUSP8, EDNRB, EEF1G, EFCC1, FARP1, FBXL8, GARIN1A, GLRX, GPHN, GPRIN3, GUK1, HDAC10, IL1RN, MARCHF8, MSRB3, MTERF4, MTSS1, MUC20, MYO1D, NBEA, NISCH, PARD6B, PTBP2, RABGGTB, RFK, RHEB, RNF180, RPL38, RPS6KA5, SEPTIN10, SEPTIN8, SHROOM4, SKAP1, SLAMF6, SLC16A8, SLC39A3, SLC43A2, TBCK, TRIM65, TRIM69, TSSK3, UBASH3A, WNT5B, ZFTRAF1, ZNF33B, ZNF44

Column: 12957_2026_4546_MOESM3_ESM.csv--Unnamed_129
Genes (56): ABI1, AKAP17A, AMIGO2, AP4S1, ARAP2, CEMIP2, CIITA, ELL2, ERMARD, FAM111A, FAM169A, FCER2, HDIP1, HES2, HK2, HMOX1, HSD17B3, HSPA4L, HYCC1, ITIH3, LIMD1, LNX1, LY75, MINAR1, MMS19, MOCS2, NAPSA, NR2C1, NXF1, PGM2L1, PIN1, PPP1R21, PSMC1, RBBP7, RBM11, RCBTB2, RDH11, RPL35A, RPL37, RPS4X, RRAGA, RSL1D1, RUFY3, SFXN1, SIGLEC8, SLC66A2, SOX15, SPEG, TAPBP, TMEM204, TUBB2B, UBXN7, WDR36, ZDBF2, ZNF485, ZRSR2

Column: 12957_2026_4546_MOESM3_ESM.csv--Unnamed_130
Genes (57): ABCC4, AMOTL2, AP3S1, APOBR, ARR3, ATP2C1, ATP5PD, B4GAT1, C15orf61, CD79A, CIAO3, CKS2, CXCL13, DEGS1, DEPDC4, DGCR8, DIP2A, DRC4, DZIP1L, EGR3, ERO1A, GBF1, GDPD3, GPC2, HDAC10, HIPK3, HPS4, HS3ST1, IFFO2, KIFC2, LILRB1, LRRC63, MCTS1, MMAA, MOCOS, MS4A4E, NRDE2, NTRK2, PCK2, PDLIM5, PNMA1, RAB1B, RABGGTA, RNF139, SLC25A6, SLC26A4, SMIM20, SMKR1, SNRPG, SPATA9, SUFU, SYN1, TIMM23B, TMEM209, TSPAN7, UBA7, UBXN6

Column: 12957_2026_4546_MOESM3_ESM.csv--Unnamed_131
Genes (60): ACTL6A, AIP, BDH2, BICD1, C5orf34, CAMSAP3, CD300A, CEACAM19, CFAP157, CHCHD7, CMTM6, COA8, DNAI4, DPY19L2, DTX3L, E2F8, ELOF1, F5, FAIM, FCGR2B, FUT1, GJC2, HAVCR2, HDDC2, HNMT, HOXB2, IGSF11, KIAA1549L, LILRA2, LYAR, MAP1S, MAP7D1, MAT2A, MDFIC, MMS19, MRPL39, MRPL53, NOAZFP, PEG10, PNMA8A, RARRES2, RNF31, SAPCD2, SEC14L1, SEMA6D, TANGO2, TAPT1, TARBP2, TAS2R10, TCEAL3, TDP1, TET3, TOP6BL, TRIM36, TSNARE1, TSPO2, VDAC2, WDR83OS, YTHDC2, ZNF215

Column: 12957_2026_4546_MOESM3_ESM.csv--Unnamed_132
Genes (58): ADAMTS3, APC2, ARMCX3, BATF, C4A, CABIN1, CCR5, CCT6A, CDH5, CDK20, CEP20, CHMP3, COBLL1, CROCC, DCAF12, DEPP1, DGAT1, DTWD2, EEF1E1, ENDOG, ERGIC1, ETV6, EXT1, FAM111B, FAM161B, FAM171B, G6PC3, GANC, GBF1, GGCT, GPR161, KHNYN, KLF10, KLF3, KRT23, LYG1, MARS1, MIA, MPV17L2, NDUFC1, NEURL1B, PLEKHN1, POMP, PPL, PRRC1, PSD3, RASA3, RPL7A, SERPING1, SYCP2, TEP1, TEX14, TRIL, VTA1, WBP1L, YPEL2, ZNF148, ZNF157

Column: 12957_2026_4546_MOESM3_ESM.csv--Unnamed_133
Genes (54): AATF, ADAM28, AFAP1L1, ALPL, ALS2CL, ARSJ, ASB1, ATOSA, C8orf33, CD2AP, CD68, CENPH, CLPTM1, EIF1AY, GNGT2, HOXA7, HPD, HRK, KCNJ5, KIAA0232, KLHL23, LAD1, MAP4K1, MCMDC2, MICOS13, NOP14, OVGP1, PERM1, PPCDC, PTGR2, RAPGEF4, RBM25, RBM34, ROBO4, ROR1, RSPRY1, SAFB2, SERPINE2, SKAP2, SLC36A1, SPN, SPTSSA, SUGP1, TBL1XR1, TIGD4, TNFSF13B, TRAPPC4, TTLL5, UMAD1, USP27X, WDR41, YJU2, ZNF143, ZNF845

Column: 12957_2026_4546_MOESM3_ESM.csv--Unnamed_134
Genes (53): A1BG, ABCG1, AIF1, AK9, ALPK3, ATXN7, CNDP2, COA4, CSTB, DONSON, ECSIT, EIPR1, ENOX1, ENTPD1, FAM177A1, G6PC3, GALNT3, GDAP2, GNL2, GPR37, HLA-DQB1, HSF1, ITM2B, LDHA, LRRTM2, MALL, MLIP, MRPS18C, MTG1, NME5, P2RY14, PAWR, PCDHB3, PFN2, PPP1R2, PRDM10, PRR12, RAPGEF2, REEP6, RHOBTB1, RIMOC1, RPL36AL, SAMHD1, SEPTIN8, SOX7, STAP1, SYNE2, TBCB, TOM1, TTC21B, TXNDC15, WARS1, ZNF615

Column: 12957_2026_4546_MOESM3_ESM.csv--Unnamed_135
Genes (49): AARD, ALG2, ARF6, CARD6, CCDC40, CCNE1, CHRAC1, CLASP2, CLEC4A, CLMN, COL9A1, CTDSP1, DHRS3, DNAH17, FAAP100, FBXW5, FUT7, GALNT11, GPR137, ITGB1, LARGE2, LIN7C, MARCHF6, MKNK2, NAB2, NT5DC1, PAQR6, PARD6B, PARVG, PCDHGC3, POLM, PPP2R2D, PTPN2, PYURF, RAB33B, S100A11, SAR1B, SLC10A5, SLC35D2, SLC9B1, SMARCC2, SPNS3, TMEM60, TOX4, WDR18, WDR36, XPNPEP1, ZNF639, ZSCAN18

Column: 12957_2026_4546_MOESM3_ESM.csv--Unnamed_136
Genes (51): ABCD2, ADGRG6, AKAP8, ARL3, ASB7, CASK, CCL25, CCNK, DDX11, DDX23, DOCK2, EFCAB11, ELMOD3, FAM43A, GLI4, GRWD1, H6PD, HOXC11, IAH1, IGSF21, KCNAB3, KCNK15, KIAA0930, LCP2, LMTK3, LRP2, LRRK1, MIS12, NAGLU, NASP, NIPAL2, PAPSS1, PNRC1, POC1B, PRICKLE4, REX1BD, RTCA, S100A13, SCARB1, SELENOT, SLC39A6, SPATA9, TCF12, TECPR1, THAP2, TMEM238, ZMIZ1, ZNF506, ZNF572, ZNF583, ZNHIT2

Column: 12957_2026_4546_MOESM3_ESM.csv--Unnamed_137
Genes (50): ABHD2, ARHGEF17, ARRDC4, CCNB1IP1, CCZ1, CDC34, CHRDL2, CMTM8, CST7, CTNNAL1, CWC25, EHF, ENTPD7, FAM117A, FASLG, GABBR1, GATD1, GJB6, ING2, KANSL1L, KLKB1, LGALS2, LNX1, LSM11, LY9, MRRF, NHSL3, ORMDL1, PIGG, PIGH, PPP2R2D, RNF168, RP9, RPL39, SLC35A1, SNRPD3, SPATA20, SQOR, SS18L1, SYNJ2BP-COX16, TMCO6, TTC34, TYMP, VHL, VNN2, WDR13, YTHDC2, ZNF597, ZNF678, ZNF888

Column: 12957_2026_4546_MOESM3_ESM.csv--Unnamed_138
Genes (47): AGPS, ARL3, CD14, CHAF1B, CLPP, DDIT3, DNAJC28, EIF4EBP2, FMO3, FOXD3, GPX8, HDGFL3, HOOK3, INO80C, KIAA0513, KIFC3, LTB4R2, LY6E, LY96, MARVELD2, MGAT2, MRE11, MRPL3, MSS51, NDUFAF4, NID1, PAX5, PBX4, POM121C, POU6F1, PRMT1, PRRC1, RAB20, RAB41, RCCD1, RPN1, RUMY4, SETD7, TIPE3, TTC7B, VAV2, WDR33, WDR53, ZFYVE16, ZNF653, ZNF879, ZNFX1

Column: 12957_2026_4546_MOESM3_ESM.csv--Unnamed_139
Genes (53): ACE, AGAP1, ARL4D, ARPC1B, BTF3L4, CCDC146, CLEC4F, DMKN, EDC3, EIF4H, ENTPD7, FMOD, GATD3, GPR137B, HACD4, HSPB8, IRS1, JAK3, L1CAM, LATS2, MPEG1, MTCL1, NEURL2, PAX3, PCK2, PDP1, PM20D2, PMM2, PPA2, PRKCB, RAB8A, RAD51B, RASSF5, RDH16, RFC5, SGPL1, SLC43A1, SNX18, SPATA13, SULT2B1, TBCCD1, TDRKH, THAP4, TMOD2, TRNT1, TTC21A, TYMS, WDR41, ZBED1, ZBED5, ZNF526, ZNF546, ZNF7

Column: 12957_2026_4546_MOESM3_ESM.csv--Unnamed_140
Genes (50): ADA, ATP7A, BBS12, C1orf53, C3orf62, CAPN12, CCDC51, CDKL1, CPA4, CRTAM, DNAJC25, EIF4EBP2, ETV1, FADS3, FAM117B, FCGR3A, GABARAPL2, GGH, GOLT1A, HCCS, KHSRP, KLF4, LILRB5, LTA4H, MAGI2, MAPKBP1, MARCKS, MBP, MMP1, MPP1, MSMO1, PCED1B, PIF1, PPM1K, PRRC2B, QARS1, QTRT2, SEC11C, TBC1D8, TDP2, TFAP2C, TMEM128, TSC22D2, TXNDC15, UBXN1, UQCR11, XCL1, ZBED11, ZNF683, ZNF790

Column: 12957_2026_4546_MOESM3_ESM.csv--Unnamed_141
Genes (48): ADAMTS3, ADPRM, BAZ2B, BCL11B, C1S, C7orf25, CA5B, CD83, CDC16, CMKLR1, CYB5A, DCAF10, FCRL5, FKBP5, GYG2, GYPE, HIGD1B, IMPDH2, IRAG2, KCNE2, LACTB2, LBHD1, MLH3, MRPL20, NBPF9, NECTIN1, NUDT13, PCGF5, PCMT1, PCSK4, PIK3R2, PP2D1, PRKCH, RAB28, SAR1B, SGPL1, SLC10A6, SLC4A1AP, SMC1A, SOWAHC, SPIN3, TESMIN, TUT7, WDR5B, ZNF287, ZNF585B, ZNHIT1, ZSWIM6

Column: 12957_2026_4546_MOESM3_ESM.csv--Unnamed_142
Genes (47): ACTR3, ALOX5, ASMTL, ATG4B, BBS9, CARS2, CDS1, CHST3, DLX3, ETS1, EXO5, FAU, GATA6, GMPS, GZMH, HDGFL2, IL2RB, INCENP, MCC, MIXL1, MORC4, NIPAL1, NOTCH1, NPIPB4, NR2C2AP, OPRL1, PANK1, RCOR1, SAP30L, SAV1, SLAMF6, SLC25A19, SLC38A1, SPEG, STX18, SYT11, TMEM41A, TMEM89, TMUB1, TNFRSF4, TNNI2, TRIM17, TRRAP, UBR2, ZCRB1, ZNF595, ZNF813

Column: 12957_2026_4546_MOESM3_ESM.csv--Unnamed_143
Genes (51): ACOT9, CCDC88A, CCL2, DCLK1, ELMO3, EMC3, F2R, FCN3, FIGN, FPR3, GALC, GTF2H4, HEY2, INPP5A, INSIG1, ISCA2, ITPR2, LSM11, LY75, MATCAP2, MBD2, MRPL27, MS4A4E, MTA3, NBPF9, NECAB1, NIPSNAP3A, NRCAM, NUDT13, PPM1B, PPP1R13L, PTCD1, PTPN18, RASGEF1A, RGS20, RPL27, RPS11, SCNN1D, SEC22A, SEC24D, SEPTIN1, SGMS1, STIM2, STX4, TJP2, TRAF3IP3, TRIM24, USE1, ZNF143, ZNF441, ZNF75A

Column: 12957_2026_4546_MOESM3_ESM.csv--Unnamed_144
Genes (55): AGAP9, AKR1C1, AVEN, BBOF1, BHLHA15, C1orf54, C2orf69, CDH1, CEL, CENPX, CHRNA5, CMTM5, COL27A1, COXFA4, CRYZL1, CTDSP2, DPY19L2, DYNC1LI1, EDA2R, FMN1, FOXP3, HCK, HES4, HMGCS1, IL22RA1, IRX2, LNP1, LRP8, LTA, MIPOL1, MPC1, MPLKIP, NPY1R, PANK1, PEA15, POLR3F, PTDSS1, RABGEF1, RELA, RFESD, RHBDF2, RMDN2, SSR4, STK38L, TEC, TEPSIN, TMC8, TSC22D3, TTC21B, XPA, YEATS2, ZFYVE16, ZNF174, ZNF23, ZNF571

Column: 12957_2026_4546_MOESM3_ESM.csv--Unnamed_145
Genes (58): AKNA, ATP6V1H, BACC1, CCDC87, CFD, CIZ1, CLGN, CLHC1, CSF2RB, EEF1D, EXOC4, FBXL6, GINS4, HESX1, HS6ST1, HSPB6, ID4, IFNG, INPP5A, INSL3, ITGB4, JADE1, KATNAL2, LAMC2, MICU1, NFYA, NHERF1, NPM3, NSUN2, NTPCR, OCEL1, PCDHB9, PKP4, POLG2, PON2, PPIL3, RAB33B, RAD52, RDH12, RGS17, SEPTIN2, SH2B2, SLC25A15, SNRNP70, SNX24, TENT4A, TIGD1, TSKU, TSTD2, TUBA1C, UST, VPS8, ZDHHC9, ZNF14, ZNF157, ZNF486, ZNF638, ZNF83

Column: 12957_2026_4546_MOESM3_ESM.csv--Unnamed_146
Genes (48): ANG, APOBEC3B, ARHGAP28, C5orf22, CAMK2G, CMTM5, CRIP1, CTDSP2, DAZAP2, DBNDD1, DHRS7, EEIG2, ERAL1, FAM24B, GK, HSH2D, KLF8, KYNU, LAPTM4B, LPCAT4, LSM8, MATN2, NECTIN2, NEK4, P2RY2, PARD6A, PCGF2, PCLAF, POMK, PTPRO, RANBP17, RANBP9, RASGEF1C, SIGLEC9, SMIM17, SNX18, SNX25, STAC3, SYNGR3, TCF12, TIMM29, TPSAB1, UBXN2A, UFSP1, VGLL4, VMA22, ZNF514, ZNF600

Column: 12957_2026_4546_MOESM3_ESM.csv--Unnamed_147
Genes (48): ARTN, BAD, C4A, CALM1, CAVIN4, CBFA2T3, CBR1, CCL4, CCZ1B, CHP1, CLHC1, CYTIP, DNASE1, DOCK8, EFCAB10, ENOX1, FAAP20, FARS2, GINS3, GLO1, GPHN, HNRNPA1L3, HPX, JAKMIP2, KCNAB1, MALT1, MCOLN2, MLF1, MSMO1, NACA, NGF, NNAT, NPM3, PCP4L1, RAB8B, RHCG, RRP12, SENP2, SERP2, SHROOM1, SLC26A6, SLC35D4, SNX22, TBC1D2, TSGA10, ZC3HC1, ZNF678, ZNRD2

Column: 12957_2026_4546_MOESM3_ESM.csv--Unnamed_148
Genes (54): AKR1C3, ARMC12, ASPSCR1, BCL2L12, C1RL, CAMK2G, CHD6, CHD7, DGKG, DLST, ELL, FHIP1A, GABPB2, GHITM, GK, GMPR, GOLIM4, GTF2B, HMGB3, IPCEF1, KCNE4, KIR2DL4, KLLN, KLRB1, LRIF1, MYB, NEURL3, NPIPB11, PCDHB7, PDE2A, PHLPP1, PLP1, POGLUT2, POLR3G, PSMB1, PTMA, QTGAL, RABL2B, RADX, RALB, RASL10A, RBMX2, SECISBP2, SELPLG, SERTAD3, SF3B2, TLK1, TONSL, TTC39A, WDR33, ZBTB18, ZBTB8A, ZNF880, ZSWIM6

Column: 12957_2026_4546_MOESM3_ESM.csv--Unnamed_149
Genes (51): ACYP1, ASCL2, CCDC88B, COPB2, CTIF, CXCR6, DYRK3, EEF1B2, ENO3, GALNT15, GAS7, GLTP, HAAO, HERC2, HIBADH, HSPB8, JRKL, KCNC3, METTL8, MTRR, NFAT5, NUDT22, NUDT6, P2RY14, PIGF, PRKAR2B, PRPS2, RFX8, RRP12, SAP30L, SELENOS, SERPINB9, SKA2, SLC25A16, SLC2A13, SLC3A2, SLC9A9, SP6, SPACA6, SPDYE3, TECPR2, THAP1, TMCC1, TMEM134, TUBA3D, USP20, WDR88, ZIC4, ZNF677, ZNF696, ZNF837

Column: 12957_2026_4546_MOESM3_ESM.csv--Unnamed_150
Genes (44): ACKR2, ADAMTS13, AP4S1, ATL1, ATMIN, ATP6V0A1, CACNB1, CAPN2, CATSPERH, CDK15, CNN2, CPVL, DAPL1, ELOB, FAM117B, FUT7, GHITM, GNB4, GPR137C, HMGN1, ICA1L, IL27, KANTR, KLK14, LANCL1, LSM6, LTB, MRPL15, OCRL, PPP2R3A, PRR22, RALY, RHBDD1, RHBDD2, RSKR, SESTD1, SNX10, ST6GALNAC5, TNFSF9, VEGFB, YIPF4, ZMYND8, ZNF300, ZNF32

Column: 12957_2026_4546_MOESM3_ESM.csv--Unnamed_151
Genes (42): ADCY7, ARHGEF9, ARL8B, CCL19, COX8A, CRLF3, CUBN, ERO1A, FAM229B, FARSA, FGFR2, GBGT1, GJA3, HCN2, HNRNPL, HOXC4, KDELR2, LILRB1, LRRC27, LRRK2, LYSET, MAP2K1, POU5F1B, PPARD, RBFOX2, SEC23B, SERPINB2, SH3TC1, SIPA1, SOWAHC, SUOX, SUV39H1, TAL2, TMEM120A, TTC34, WDR74, WLS, WRN, ZFAND4, ZKSCAN2, ZNF428, ZNF622

Column: 12957_2026_4546_MOESM3_ESM.csv--Unnamed_152
Genes (48): ADAM17, ANKZF1, BCL3, BZW2, CAMK2N2, CDKL3, CYBB, DLC1, DYNC1I2, EXOSC4, HAVCR2, HMCN1, HPSE, KLF11, LGALS2, LPP, LSAMP, MAPK15, MUC20, NAMPT, PBDC1, PEAK3, PLAAT5, POLD2, PRKAG2, PRKG1, PSPN, RAB2B, RASGRP1, RASSF2, REXO5, RFESD, RPS6KB2, RRM2B, SNRNP27, ST3GAL6, STK36, TAF6, THEM5, TMEM131L, TMEM79, TMX4, TRIM25, WDR20, ZCRB1, ZNF32, ZNF366, ZNF599

Column: 12957_2026_4546_MOESM3_ESM.csv--Unnamed_153
Genes (47): ACRBP, AKAP12, ANKRD22, ARHGAP39, ARHGEF39, ASAH1, BAG2, BARX2, BLOC1S2, C15orf62, CAPN15, CDH5, CDKN1A, CILP2, CYCS, DGLUCY, DNAJA1, DOK2, EBI3, FCGR3B, FKBP8, FOXN3, FRMD5, GPSM2, HADH, HOXB4, IFFO1, JRK, LRRC27, MBLAC1, NBPF1, NEMP2, PKN3, PRPF19, PSPC1, RASAL1, RPL7L1, RUNX3, SNTB2, SNX24, TMEM131, USP13, VRK2, VWF, ZDHHC5, ZNF575, ZSCAN21

Column: 12957_2026_4546_MOESM3_ESM.csv--Unnamed_154
Genes (44): AASS, ABCF3, ANKDD1A, ANKZF1, ANXA2R, ATF5, ATP8A2, ATXN7L1, CAPN10, CELSR3, CENPP, CLCN4, COA8, COX4I1, FMNL1, GJA1, GLIPR2, GNGT2, GPR157, H3-5, HSPD1, KLF11, LDLRAP1, LRRC25, MAP2K4, MRPS34, MYH11, PLA2G4A, PTTG1, PYROXD1, RANBP17, RUBCN, SCYL1, SETSIP, SH3D19, SLC16A6, SLC35G1, STIM2, TRAF4, VAV3, ZDHHC24, ZNF121, ZNF394, ZNF71

Column: 12957_2026_4546_MOESM3_ESM.csv--Unnamed_155
Genes (46): ACTR8, ADA2, AIF1, ATP5PO, BLOC1S2, BRSK2, CALHM6, CD109, CES1, CFAP36, CHN2, CREG1, DOCK9, FAM161B, FBL, FKBP2, GDAP1, GNG7, JUP, MAP7, MED25, MSL3, OXCT1, PIN4, POFUT4, PPIF, PUS10, RINL, RINT1, SDCBP, SHROOM1, SIGIRR, SOD2, SPTA1, TAF1C, TBXA2R, TCP11L2, TFRC, TLE6, TMEM89, TPCN2, USHBP1, VGF, WASHC2C, ZNF682, ZNF875

Column: 12957_2026_4546_MOESM3_ESM.csv--Unnamed_156
Genes (48): APPL2, ARHGEF15, ARL2, CA2, CLDN7, CMTR2, COPS8, CPEB1, DMD, DPM3, FLVCR2, FMO5, GALNT7, GNLY, GPR132, GTF2H2, HOMER1, IRS2, IVD, KCNH4, LRATD1, MAP7D3, MIS18A, MRGPRF, MYLK4, PARVG, PCF11, PFKP, PPP1R37, PROS1, PTS, R3HCC1L, RLN1, RNF121, SERBP1, SFSWAP, SLC35G1, SPTLC2, STAMBP, STAT6, STK38L, TAS2R20, TBL2, TRIP10, UQCC3, WDR11, ZC3H12D, ZNF850

Column: 12957_2026_4546_MOESM3_ESM.csv--Unnamed_157
Genes (49): ABCD2, ACY1, ANKHD1, ARHGAP19, ARHGAP31, ARHGEF4, ATG16L1, CCL3, CTSC, CYFIP2, DRC8, EIF2B2, EPB41L4B, FBXO27, FXYD7, GAR1, GSAP, GTF2IRD2B, IL4I1, KRABD5, MICU3, MSRB2, NOC2L, NT5DC3, OSBPL7, PFKFB2, PKP4, POFUT4, PSEN2, RBM18, RCE1, RECQL, RXYLT1, SEMA3A, SH3GLB1, SLC25A42, SLC27A5, SRSF6, STT3B, STXBP5, TAGLN, TBL3, THAP10, TMEM156, TTLL5, UBE2V2, XCL1, ZNF23, ZRANB1

Column: 12957_2026_4546_MOESM3_ESM.csv--Unnamed_158
Genes (45): ACBD7, AEBP2, ANGEL1, ATP5MC2, C4orf36, C5orf46, C9orf40, CLGN, COPG1, COPS7B, CPNE8, CXCL10, DAPK3, DEDD2, EGLN3, GEM, KLHL26, LY9, MAGEH1, MTFR1, NDUFB9, PBLD, PLSCR3, PSMA4, R3HCC1L, RAB11FIP4, RAB30, RAD52, RELB, SLBP, SLC35F1, SOX15, ST3GAL1, TAF8, TIE1, TIMD4, TMEM138, TMEM243, TMEM245, UBE2Q2, VGLL4, VPS37C, WDFY4, ZNF33B, ZNF775

Column: 12957_2026_4546_MOESM3_ESM.csv--Unnamed_159
Genes (40): ALOX12, ARHGAP19, ATG7, CCDC57, CFAP298, CITED2, CROT, DDB2, DMRTA1, DROSHA, ERI3, HK1, HOXA9, KIF19, L3HYPDH, LPAR6, MANEAL, NFE2, RCSD1, RESF1, RPUSD1, SATB2, SH3RF1, SHOX2, SLX9, SND1, SPCS2, TEX10, TM2D2, TM9SF1, TMEM119, TNFSF8, TOP1, TSGA10, TTC9B, TTC9C, YTHDF3, ZNF398, ZNF485, ZSCAN30

Column: 12957_2026_4546_MOESM3_ESM.csv--Unnamed_160
Genes (43): ADAM11, ADAMTSL5, AP2M1, ARHGAP21, C2orf15, CAMSAP3, CASTOR2, CCL18, CD63, CLK3, CNNM2, CTNNBIP1, CYP4V2, ENTPD5, ESR1, FEM1B, FIZ1, FSTL3, GCC1, GPR65, JAKMIP2, LRRC32, MAGI3, MARK1, MCUB, MPEG1, NAPRT, NPEPL1, ORAI2, OTUB1, PBLD, PLS1, RAC2, SAT1, SF1, SMPD4, SOD1, TIMM23B, UBE2W, XPNPEP3, YPEL5, ZBTB14, ZBTB43

Column: 12957_2026_4546_MOESM3_ESM.csv--Unnamed_162
Genes (39): AANAT, ARF6, ARHGEF35, CA14, CIB1, CNNM2, CTSS, ENO3, FCRL2, FCRLB, FGFR3, GHDC, GNA12, HELB, HSD17B7, HSPBP1, IL10, MCCC2, MMP3, MRPL24, MTMR1, PHKB, PKP1, SLCO2A1, SPRYD7, TCF25, TMC8, TMEM273, TRIM9, TUT1, TXNL1, UPP1, VPS13B, VPS33B, ZBTB3, ZC2HC1C, ZGRF1, ZMYND8, ZNF594

Column: 12957_2026_4546_MOESM3_ESM.csv--Unnamed_163
Genes (47): ABHD14A, ACP5, ACTN4, ANKMY1, ARMCX5, BID, CAMKMT, CDC37L1, CHMP4C, CLP1, DMPK, ECEL1, FHDC1, GTPBP6, HSF4, HSPA6, HYCC1, INSL3, IRAG2, KCNH1, LAT2, LRP10, LRRC8E, MAMDC4, MAPK14, MSR1, MTERF2, NDOR1, NLRC3, NPM1, PCED1A, PPL, REC8, SS18, STN1, TMEM67, TNFRSF19, TRMT2B, TSPAN18, UBE2T, UQCRFS1, VPS51, XCR1, ZFAND4, ZHX1, ZMYND19, ZNF2

Column: 12957_2026_4546_MOESM3_ESM.csv--Unnamed_164
Genes (47): ACADM, ALS2CL, ASAH2B, ATG4D, ATP6V1B1, ATP7B, CCDC17, CCDC86, CCL17, CCL4L2, CLEC10A, COX19, CRABP2, CRIP1, DEPDC4, EEF1AKMT1, EFCAB11, EXOSC3, GHDC, GLUL, GUCD1, HINT1, IGBP1, IL2RB, KICS2, MAF1, NCKAP5, PTPRK, RNF4, S100A3, SLC26A4, SLC7A4, SOX18, SPACA6, STIP1, TBX21, TCF7L2, TES, TMPO, USP47, VAPA, WASHC5, WDR73, ZFAND5, ZNF501, ZNF512, ZNF777

Column: 12957_2026_4546_MOESM3_ESM.csv--Unnamed_165
Genes (45): ABHD14A, ACSL1, AKAP3, CAPZB, CD207, CDV3, CLCN5, DPEP2, DQX1, FDXR, FUCA2, HERPUD1, HIVEP3, KITLG, KLK6, MED29, MKKS, MRPL17, MRPL39, NPIPB11, PEG10, PGAM4, PIPOX, PPP2R5B, PRND, PSMD2, PTPN4, RAMP1, RMDN1, RNF207, RPL35A, SCN8A, SDC2, SEL1L3, SPRY3, SRCAP, STYXL1, TMEM80, TRAF3IP3, TRIM4, URM1, USP46, WBP1L, WDR76, YES1

Column: 12957_2026_4546_MOESM3_ESM.csv--Unnamed_166
Genes (40): APC2, APRT, ASAH2B, ASGR2, C11orf98, CCR7, CCT6A, CD302, CISD1, COL11A2, CRLS1, DZIP3, EPHA4, GARS1, HOXC13, HSF4, INAFM2, KIR2DL4, LRRC61, LYPD3, MALL, MGAT2, MOK, NCLN, NDUFV3, PDIA5, PHF19, PHF2, PPM1L, RAD51, RGS5, RNF113A, ROBO3, SESN1, SHTN1, SOX17, SPHK1, UPF3A, ZFAND1, ZNF236

Column: 12957_2026_4546_MOESM3_ESM.csv--Unnamed_167
Genes (39): ALDH6A1, ANTKMT, ARNT2, ASCL2, ATP6V1B1, C21orf58, CERS1, CLYBL, COCH, CPD, CYP2U1, DIAPH2, DPM1, ENTREP1, EOLA1, FBLL1, FBXL5, GAB3, GLUD2, GNAS, GOLGA1, GPRASP1, KLHL23, MRPS27, NAGK, NLGN3, POP1, RAB11FIP1, RHEBL1, SEMA3F, SFN, SKAP2, SLC23A3, SLC33A2, STK36, TASL, TNFRSF25, WWP1, ZWILCH

Column: 12957_2026_4546_MOESM3_ESM.csv--Unnamed_168
Genes (39): AGPAT4, AHCYL1, ARHGDIA, ARLN, BCL7C, CCL23, CEBPG, CISD1, CLCN4, DNMBP, EFR3B, EPHB6, ETV5, IFFO1, IL27, INMT, KDR, KIDINS220, KLHL24, LCN2, LTA, MAPK11, MEF2C, MMADHC, NVL, OAS1, PRDM15, REEP6, RIPOR2, RPL22, RPS28, SLC29A2, SUMF2, TGM1, UGCG, VCF2, ZBTB41, ZNF407, ZNF517

Column: 12957_2026_4546_MOESM3_ESM.csv--Unnamed_169
Genes (44): AAAS, ADGRA3, ANO9, ATP6V1A, BCAS3, COMTD1, CSF2RB, EIF3C, EMP1, EPG5, F2RL1, FKBP9, GLA, GUCA1B, HOXC11, HS6ST2, KCTD18, LHPP, LILRB2, LRRC59, MAML3, MMUT, MOSMO, MTSS1, NUDT19, PLXNC1, PTGDR, RHOBTB1, SCNN1B, SHC4, SKA3, SOWAHD, SPDYA, STS, THRA, TLL1, TMEM70, TMTC2, TRAF4, TRAPPC6B, TREML1, TXNL4A, ZC3HAV1, ZNF281

Column: 12957_2026_4546_MOESM3_ESM.csv--Unnamed_170
Genes (48): ANO10, ATF7, ATG4C, CASK, CDKL1, CX3CR1, DNMBP, ENOSF1, FAM13A, GJB6, GPRASP2, HID1, HSH2D, LRRC1, MFF, MZB1, NFE2L2, NOXA1, NPL, PC, PCGF3, PLOD2, PNPLA7, PPAN, RIDA, RPSA, SAMD4A, SEC24C, SENP8, SH3BGRL3, SIPA1L2, SLC22A4, SLC23A3, SLC66A3, SMIM15, TAL1, TBC1D24, TMX1, TOPORS, TRIP6, TSNAXIP1, UBE2M, UCHL5, VCAM1, WBP2NL, WDHD1, YIF1A, ZCCHC2

Column: 12957_2026_4546_MOESM3_ESM.csv--Unnamed_171
Genes (44): ADAMDEC1, ANKRD24, ANXA5, C3orf62, CCDC93, CCL4, CCZ1, CD200R1, CEP72, CLEC4G, CNOT3, CYP2S1, DAG1, EIF3C, GZMK, HUS1, IFT74, IL1R2, INPP4B, MAPK11, MLH3, MROH1, MSN, NACA2, NRBP2, PTK6, RAB18, SACK1H, SLC12A2, SLC13A4, SLC2A11, SRP9, ST6GAL1, TMLHE, ULK3, VAMP1, VPS28, ZBTB7C, ZC2HC1A, ZC3H10, ZC3H14, ZNF142, ZNF79, ZRANB3

Column: 12957_2026_4546_MOESM3_ESM.csv--Unnamed_172
Genes (44): ALKBH7, AP5B1, ARHGAP45, CYSLTR1, DNAJC15, ELF4, EPS8L1, FBXL22, FHOD3, FLYWCH2, GSE1, HMBS, IPCEF1, ITGB8, KCNIP2, KCNN3, KCTD7, MAGED2, MED28, METTL22, MFAP3L, MIDEAS, MRPL44, MTCP1, NAA40, PP2D1, RAF1, RASGRP1, RCCD1, RNF139, SEC24C, SLC25A25, SLITRK6, SPMIP3, TAF1A, TICRR, TMED10, TMEM65, TUBA4A, USP8, WWTR1, XPNPEP1, ZFP36, ZNF185

Column: 12957_2026_4546_MOESM3_ESM.csv--Unnamed_173
Genes (42): ADRA2B, ANK2, C19orf47, CAPS2, CCDC188, CORO1B, DERA, EDC3, EXTL2, FBXO4, GNG5B, GORASP2, HIP1, IL13RA1, KIF3B, LAMA5, LDB1, LFNG, LMBR1L, LTB4R2, MYO6, NEXN, PPIL2, PYCR3, RCOR1, RCOR3, RUFY4, SACK1G, SETD4, SMO, SPDL1, SRP54, SYNGR2, TGOLN2, TMED3, TRANK1, UBA5, USPL1, VSIG10L, ZMIZ1, ZNF280D, ZNF883

Column: 12957_2026_4546_MOESM3_ESM.csv--Unnamed_174
Genes (38): ANXA2R, ATP6V0C, ATPSCKMT, CCDC88B, CCS, CDHR1, CNKSR1, GKAP1, GLIPR1L2, HEBP2, HLA-DMA, INSIG2, ISCA2, ITGB8, KLHDC7B, LDB3, LETMD1, LIPA, MLXIPL, NIBAN2, PDGFB, PIGK, POGLUT1, PUDP, RFTN1, RPL13, SIGLEC14, SMAD7, ST7, TAF5, TRIQK, TRMT1L, UBE2H, USP54, VIM, YY2, ZBTB25, ZMYM5

Column: 12957_2026_4546_MOESM3_ESM.csv--Unnamed_175
Genes (38): AGA, AREG, CBR3, CCDC174, DESI2, DMKN, ERCC4, ETV1, FAR2, FOXL1, GNAL, GPLD1, HEXB, IGSF6, LDB1, MIPOL1, MYO1G, NAT9, NECAP2, PIF1, RDM1, RFXANK, RIOK1, RPL39, RRP1, RTKN2, SDC1, SGMS2, SMCO4, SPATA20, ST6GALNAC6, STUB1, SYCE2, TAF6L, TGDS, TMED8, VPS37D, ZNF770

Column: 12957_2026_4546_MOESM3_ESM.csv--Unnamed_176
Genes (42): ABHD4, ATP6V1B2, BCL2L2-PABPN1, BEX2, BGLAP, C7orf25, CDC50B, CHTOP, CLK3, CNKSR3, CPA4, CYP2J2, CYP3A5, DPF2, EXT1, FOXC1, GNLY, HCFC1, IFI30, IL34, INHBB, JADE2, LCAT, LMO4, MACIR, NPPA, OSGIN2, PARP15, RRM1, SELENOI, SLC37A2, SPRED1, SSC4D, TGIF1, TPST1, TRAPPC9, TRIO, UACA, WBP4, WDR31, ZNF324, ZNF426

Column: 12957_2026_4546_MOESM3_ESM.csv--Unnamed_177
Genes (44): AKR1C2, ATG10, ATG2A, CAPNS2, CCL3, CD163L1, COX7A2, EEF1A1, GBA1, HLA-DQA2, HS6ST1, HTR7, IL18RAP, LIAS, LNPK, LRP2BP, LUC7L, MCMDC2, NLRX1, NRL, PCSK4, PLA2G7, PRCD, PRDX6, PREPL, R3HDM2, RAB3IP, RABL3, RFPL2, SAMD3, SERINC2, SLC10A6, SMAP2, SYNJ2, TINAGL1, TMEM123, TMEM64, U2AF1L4, UHMK1, USP12, ZNF410, ZNF787, ZSCAN29, ZWINT

Column: 12957_2026_4546_MOESM3_ESM.csv--Unnamed_179
Genes (40): AFG2B, C16orf86, CBX7, CCT4, CNST, COL17A1, CSF1R, FAM186B, FOXK2, GALNT2, GMFG, HMG20A, IGHMBP2, ITGB1BP2, KRAS, MATCAP2, MPZL3, MYOM1, NPIPB5, NR4A3, NUDT9, PPARGC1B, PPP1R14A, RAB42, RARA, RHOD, RPL10, SEMA4C, SH3PXD2A, SOCS1, SYCE1L, TIMM8B, TMEM106A, TRA2B, TRPM3, UTRN, VAX2, VIPAS39, ZHX1-C8orf76, ZNF367

Column: 12957_2026_4546_MOESM3_ESM.csv--Unnamed_180
Genes (45): BEND5, BLOC1S4, C1QC, CALM1, CCDC150, CD101, COXFA4, CRPPA, CSF3R, CSNK2A1, DOK2, EEF1G, ELMO3, EWSR1, FBXW7, KALRN, LEKR1, LUC7L, MAP2K7, MAST1, MORN5, MYBL1, PRUNE2, PSMG1, PTGR1, RAD9B, RHOBTB3, RNF41, RPL32, RPS6KC1, RRS1, RTRAF, SH2B3, SMARCC1, SYNM, SYNPO, SYTL3, TACSTD2, TINCR, TNF, TTC34, UPK3B, USP11, XPO4, ZFTA

Column: 12957_2026_4546_MOESM3_ESM.csv--Unnamed_181
Genes (38): ABCA1, ACAD11, ASB11, BDH1, CASP6, CPT1B, DTX3, EPAS1, EPCAM, FLT3LG, FYN, HAGHL, HLA-B, IL22RA1, KRTCAP3, LRRC25, MBD3, MDGA2, PAPLN, PER2, PLAG1, PON2, RAB3GAP1, RAP2A, RBM38, RENBP, RYBP, SCARF1, SLC1A4, SOX2, SPIN2B, STAMBPL1, TATDN3, TMEM87A, TXNDC16, WNK3, ZNF521, ZNF738

Column: 12957_2026_4546_MOESM3_ESM.csv--Unnamed_182
Genes (36): ACYP1, BEX3, BPGM, CALHM6, CFAP68, COX6A1, DDHD2, DENND1B, DPCD, GCNT2, GIMAP5, ISOC1, LILRA1, LSG1, MXD1, MYCBP2, NEBL, OIT3, OSCP1, PCP2, PTCHD4, RARA, RDH12, RNF41, RTL10, SLC7A7, SRP14, STMN1, SUSD4, TEF, TVP23A, VAMP4, ZFPL1, ZNF25, ZNF706, ZNF85
